Paper: PMC7902935
Source: Rummagene, which extracts columns of genes from supplementary tables. Genes are given as human symbols even where the study used another organism, and not in the table's order.

Column: Data_Sheet_1.docx-1-Gene
Caption: closely (Figure 2A). These data illustrated that the correlation coefficients of samples were achieved (**Supplementary Figure 1**)  Click here for additional data file
Genes (11): CALB1, GAPDH, GATA3, HK2, IDH2, LRP2, NPHS1, PECAM1, PHGDH, SDSL, SLC12A1
